Paper: PMC9106462
Gene lists read by software from the paper's tables and supplementary files (Rummagene). Names were converted to human gene symbols, whatever the organism studied; row order is not kept.

Column: OMCL2022-6766787.nxml--Name
Caption: s at 60°C. GAPDH works as an internal control. Primer sequences are listed in **Table 1**  Primer sequencesBHMTReverseGGT6GMDSFBP1FBP2CBR3FUT3c-MycReverseForwardReverseGAPDH
Genes (8): BHMT, CBR3, FBP1, FBP2, FUT3, GAPDH, GGT6, GMDS
